Paper: PMC7015856
Source: Rummagene, which extracts columns of genes from supplementary tables. Genes are given as human symbols even where the study used another organism, and not in the table's order.

Column: 41586_2019_1817_MOESM4_ESM.xlsx-Supp_Table_2-Unnamed_1
Caption: T cell responses using an orthogonal approach, we performed single-cell mRNA sequencing (scRNA-seq) with Seq-Well**2**  Supplementary Table 2: Stimulation-inducible gene modules. Statistically significant modules of correlated gene expression
Genes (309): ABCC1 ABLIM1 ABTB3 ADAM19 ADAM23 ADGRG5 AFF4 AGO2 AHCYL1 AHI1 AKAP13 ANAPC5 ANKRD11 ANKRD39 APOL2 ARAP2 ARHGAP18 ARID5B ARSB ASAP1 ASXL1 ATP2B4 ATP8B2 ATXN1 B3GLCT BACH2 BAZ1A BCAT1 BCL11B BCL2L11 BIRC6 BLTP2 BMPR2 BOD1L1 CABIN1 CAMK4 CAPN15 CASK CCDC102A CCDC50 CCR6 CD109 CD274 CD28 CD4 CD40LG CD5 CD6 CDK6 CELF1 CEP170 CHD7 CITED2 CLIC4 CNTRL COL5A3 CRIM1 CTLA4 CTNNA1 CTSL DBNDD2 DDX60 DENND3 DIP2B DNMT1 DPYSL2 DUSP16 DUSP2 DUSP4 EEIG1 EGR2 EIF4G3 ETV7 F5 FABP5 FAM107B FKBP5 FRMD6 GADD45B GATA3 GBP2 GEMIN5 GFUS GIPC2 GLRX GLT1D1 GPATCH4 GPR160 GPR161 GRAMD1B GTF3C1 GTPBP4 HDAC7 HEG1 HERC6 HIVEP3 HS6ST2 HSPA5 HSPH1 IARS1 ICE1 ICOS IFI6 IFIH1 IFIT1 IFIT3 IFNG IGF2R IKZF3 IL10RA IL16 IL21R IL27RA IL2RA IL6R IL6ST IRF4 IRF8 ISG15 ITGA4 ITGA6 ITGAL ITGB2 ITGB7 IVNS1ABP KCNAB2 KCNN4 KDM4A KDM5A KDM5B KIF2A KIFC3 KLF9 KLHL6 KMT2A KPNB1 LDB1 LPGAT1 LPIN2 LRBA LRIG1 LRRC4 LSM2 LTA LYAR MAF MAML2 MAP4 MAP7D3 MAST4 MATN2 MBD3 MCM6 MCOLN2 MDN1 METTL1 MFSD6 MGA MIDEAS MIX23 MRPL15 MRPS17 MRPS34 MRTO4 MTAP MTHFD1 MTHFD1L MX1 MX2 MYC MYO1G NAT10 NCOA1 NEDD4L NFIL3 NFX1 NIN NPDC1 NSD1 NUP188 OAS2 OGT OSBPL8 PALLD PARP14 PARP4 PARP9 PARVB PDCD11 PDCD4 PDE4B PDGFA PDLIM1 PHF21A PI4K2A PIEZO1 PIK3R1 PIKFYVE PKIG PLAGL2 PMEPA1 PNN POLR1B POLR1G PRDM1 PRR5L PSMD12 PTGFRN PTPRJ QSOX1 R3HDM1 RAB11FIP1 RABGAP1L RAMAC RANBP2 RB1CC1 RBM25 RGCC RIF1 RILPL2 RNF19A RNF213 RPF2 RSF1 SAMD9L SATB1 SELENOI SETD2 SFSWAP SFXN2 SIRT7 SKIL SLA SLAMF1 SLAMF8 SLC29A1 SLC41A1 SLC6A6 SLC7A1 SLC7A5 SLFN5 SLK SMG6 SMIM12 SMOX SNTB2 SNX9 SORL1 SPATA13 SPEN SPOCK2 SPR SPTY2D1 SQSTM1 SREBF2 STAMBPL1 STAT5A STK4 SYNE1 TASOR2 TBKBP1 TCF20 TCOF1 TESPA1 THOP1 TIAM1 TJP2 TMEM167A TNF TNFRSF18 TNFRSF25 TNFRSF4 TNFRSF8 TNFRSF9 TNFSF14 TNFSF8 TNIP3 TNRC6B TOX2 TPT1 TRANK1 TRERF1 TRIM25 TRMT1 TRMT6 TSC22D2 TSHZ2 TSPAN5 TUT7 TXLNA TXNDC11 TXNIP UCK2 UCP2 USP34 USP8 UTP20 VDR WRN WSB2 XPOT YIPF5 YTHDF3 ZBED2 ZC3H13 ZEB2 ZFP91 ZNF106 ZNF593
